Paper: PMC12812713
Gene lists read by software from the paper's tables and supplementary files (Rummagene). Names were converted to human gene symbols, whatever the organism studied; row order is not kept.

Column: Table1.xlsx-Supplementary_Table_S5-Univariate_Cox_Regression_Analysis_of_DEGs_Identified_from_the_Integrated_BULK-RNAseq_Data
Genes (86): RCN3, THY1, HSD17B2, SLFN11, CTHRC1, GOLT1A, ST3GAL5, SERPINB2, SMAD6, PTPRR, MTHFD2, SPOCD1, RSPO1, CRYBA2, GATA2, PROM2, TMEM158, CPVL, ANXA5, BGN, UCHL1, IFITM2, CDH11, CD109, CIROZ, LGALS1, SERPINF1, PRRX1, TGFBI, LCTL, DSC2, SERPINB12, SPACA3, SNCG, ADRA1B, FBP1, HOXD12, CTSE, GATA3, ARL14, KCNH4, DPYSL3, NPAS2, FAM20C, KRT72, OLFML2B, EMP3, TGFB3, FLNC, COL6A2, PROK1, SERPINE2, EFEMP1, GFPT2, TRIM54, ANAPC11, FOXQ1, TMC4, ACY1, COL6A3, TMEM26, MFAP5, ABCC12, PDGFRB, ADRA2B, DENND2D, RBP1, TUBB6, ANXA1, TUBA1B, SLC2A3, LOX, PTGIS, TNFAIP6, UBQLN3, AFP, COL16A1, BSN, MLC1, KRT27, COL5A2, COL6A1, TMC7, RGS2, COL1A2, CYP1B1

Column: Table1.xlsx-Supplementary_Table_S6-The_survival_analysis_results_of_KMs_for_the_DEGs_selected_from_the_integrated_BULK-RNAseq_data
Genes (117): COX6A1, DENND2D, POF1B, EMILIN1, CPVL, AGR2, LPIN3, C19orf33, POSTN, KCNK4, PIGY, VCAN, TGFB3, MMD, SERPINF1, MMP11, TMPRSS4, MSX2, CNN1, CD248, TNFAIP6, ISLR, CYP3A5, TUBB6, SPHK1, PPFIBP2, SPINK1, PROM2, ZNF593, CDH11, CTHRC1, S100P, C1R, CRTAC1, MTHFD2, IMPA2, COL6A1, RCN3, LOX, ARL14, SFT2D3, TMEM158, COL16A1, SLITRK6, KRT13, CCL2, GPR15LG, CPLX3, KRTAP5-2, RBP1, LGALS1, FLNC, PDLIM3, TMEM45A, CIDEB, CXCL1, ST3GAL5, GREM1, PSCA, BTBD16, PRRX1, CD109, GFPT2, PI3, COL6A2, CTSK, CALD1, COL5A1, PTGIS, SCGB1D1, EFEMP1, DHRS2, DEFB123, ID1, IFNA8, MAGEB3, COL3A1, TMC4, NPAS2, MAOA, ROR2, COL6A3, ASB11, FAM20C, PTHLH, VSIG2, ANXA10, FNDC1, ANXA5, COL1A2, DCN, CPXM1, FILIP1L, BHMT, HSD17B2, SPOCD1, GATA2, SMAD6, TUBA1B, CYP4F12, COL1A1, DRD3, TEAD2, MFAP5, AEBP1, OLFML2B, SULF1, ACTG2, LMCD1, NNMT, CFL1, UCHL1, SERPINA3, RPS9, SERPINE2, SFRP2, ANAPC11

Column: Table1.xlsx-Supplementary_Table_S7-Multifactorial_cox_regression_analysis_of_hub_genes
Genes (12): FLNC, SPOCD1, PROM2, LOX, CDH11, SERPINE2, RCN3, OLFML2B, MTHFD2, CD109, TUBA1B, COL1A2

Column: Table1.xlsx-Supplementary_Table_S8-Analysis_of_protein-protein_interaction_network_of_hub_genes
Genes (22): COL6A3, COL1A2, COL6A1, FLNC, LGALS1, ANXA5, COL16A1, CDH11, FAM20C, EFEMP1, LOX, TGFB3, OLFML2B, TUBA1B, MFAP5, PTGIS, TUBB6, COL6A2, SMAD6, SERPINF1, PRRX1, CTHRC1

Column: Table1.xlsx-Supplementary_Table_S10-DEGs_between_the_high_and_low_expression_groups_of_COL1A2
Genes (1083): GOLT1A, LIX1L, WFDC1, BCAT2, COMP, NEK6, NCOR2, PTGER2, NUPR1, CFD, IRF8, MSRB3, PRRX1, CHN1, GRAMD1C, CD6, STK17B, CORO1C, PLAC9, TNS1, NRP1, PRNP, NID1, OSMR, LITAF, ANXA6, CASQ2, DOK2, RIN2, PMP22, NES, KLHL5, IFITM3, IL2RG, CAV1, EBF1, OSBPL10, DYSF, ALOX5AP, GLI2, HLA-DQB1, ECM2, ABI3, SAMSN1, S100A8, PDPN, MS4A4A, RBPMS2, KRT8, SLC44A3, ACP6, NNMT, LRRC17, SYT8, CRYAB, FHL1, RAC2, DES, INA, FBP1, VSIG4, C5AR1, ID1, CD3E, GAS1, RRAS, SERPINH1, GNB4, ITGB5, STAB1, RGS2, SLC14A1, FAM20C, GFPT2, G0S2, BCAT1, WIPF1, RAB31, RAMP3, EDIL3, VAMP5, COL6A1, CCL19, PTGS1, LRP1, EMX2, S100A10, PAPPA, PLEKHG6, TMEM163, MMP12, CD2, TGFB1I1, FCN1, COXFA4L3, COL3A1, PECAM1, TRAM2, SPOCK2, CYBB, NEGR1, ATF7IP2, IGFL2, ST6GALNAC5, AIF1, DDR2, ITGAV, CD7, AQP9, FMNL2, TMEM97, PGM2L1, COL11A1, MYL9, TNS3, ADAMTS2, ALDH1B1, C1QTNF5, CD93, GPR68, SIGLEC1, MGLL, AQP1, SPHK1, GATA3, TPST1, CPNE8, C1orf54, MSN, PRRX2, DUSP2, CTSK, CD8A, CLDN11, TBXAS1, LAMA3, PDGFRL, TM7SF2, FCRLB, CH25H, CD37, AKR1C3, ACY1, SORBS3, TMEM176A, JAM2, PRDM1, PIM2, ANXA1, EFHD1, RHOJ, C1orf162, ANXA5, DIXDC1, LGALS1, CTSZ, PCOLCE2, VCAM1, THY1, RASSF4, CD99, SPOCD1, MYO5A, NCF4, RASL12, SERPINF1, CD3D, PARVG, OGN, EFEMP1, HLA-DMB, COL15A1, IFITM1, PGM5, SCARA5, IL2RB, CST1, GFOD1, PNMA1, TLR8, THBS1, A2M, SLC11A1, FCGR3A, C1R, ITGAM, PTK6, MN1, SERPINE1, ALDH1L2, DPYSL2, AXL, TRAK1, STAP2, CDH26, C1QB, DACT3, PRICKLE1, AOX1, MXRA7, GAS6, RND3, TNFAIP3, CXCL13, FKBP10, LILRB3, CXCL11, CCDC8, CD300A, MFAP4, HAVCR2, ZEB2, VGLL1, MRAS, CYB5A, GDPD2, GPC6, ADRA2A, TLN1, PCDH18, CPXM1, ANTXR1, UPK1A, TRPV2, SH2D4A, SPSB1, WNT2, RBP1, LRRC15, DOCK11, SH3YL1, JAZF1, OSCAR, FAAH, SACS, RGS10, ICAM1, KIF26B, PLEK, APBB1IP, FSTL1, WAS, PDGFRA, MT1X, RNASE6, RECK, MAMDC2, ZNF593, SLC16A2, SH3PXD2B, EPHA3, ERBB3, HLA-DPA1, SLC9A2, LPIN3, TYROBP, PLAUR, STC1, EMILIN1, CYP3A5, C19orf33, NXN, GREM1, SGCA, CALU, SEC24D, HSPA12B, TNFRSF12A, KRTAP5-2, DNAJB5, LTB, GIMAP7, CX3CL1, P2RY6, CXCR4, TSHZ3, CYP4B1, MMP1, ELOVL5, CD48, GPR34, MYH11, ZNF469, CD38, COL12A1, FCGR2B, ATP1A2, COLEC12, ST3GAL4, GIMAP1, PLA2G7, RAMP1, RNF130, C3, UPK2, FAM43A, MAF, ARHGEF17, TNFSF13B, GRHL1, TSPAN18, ITGA4, THBS2, ARL4C, CCL3, GLT8D2, TNFRSF1B, FOXJ1, BGN, PDLIM3, SDS, FGFR1, COL13A1, CD44, FAM3B, LIMS2, CXCL12, IER3, FOXQ1, GGT6, OLFM4, ADAMTS4, SORBS1, SOCS3, TMPRSS4, MS4A6A, GULP1, PLEKHH1, KCTD12, ENTPD3, VIPR1, RUNX2, CCND2, ARHGAP9, PDGFC, RARRES2, MMP11, AGR2, STX2, FCGR2A, RSPO3, BNC2, PALLD, LAMA4, OLFM1, FBXO32, FN1, IL1B, IFITM2, FOLR2, DHRS2, FMOD, MAOA, ANXA10, MAPRE2, GIMAP8, MYO1F, PRUNE2, HDC, SOX7, C7, CYP4F12, MAP1B, CYP4F8, TMC4, COTL1, ILDR1, ENG, GZMA, SLC24A3, PODN, CDH11, CD14, RENBP, GNG2, OLFML2B, CXCL2, SLA, MYADM, CLEC11A, GNG11, FNDC1, ACTC1, SCARF2, SMTN, COL6A3, RUNX3, MOXD1, CKAP4, CTSB, CYGB, FAM107A, CYP4F11, PLEKHA7, APOE, CCDC80, CHRDL2, NKG7, FAP, CNN1, TMEM45A, CD86, PPFIBP2, AOAH, LBH, SNAI2, SGIP1, S100P, EHD2, CXCL10, ADAMTS9, HK3, TEAD2, C1QA, SORL1, TGFBI, F2R, CCL18, CYP27A1, IGFBP6, CTSG, CXCL6, SEMA3A, JPH2, CDK6, ELF3, MGP, ISLR, CD53, MSC, ADCY9, ITGA11, CLIP3, SERPINB9, CFI, FBXL7, EGFL6, CYP26B1, CXADR, SLAMF6, ACOX2, IQGAP2, CD248, CTSE, FBLN5, PCDH7, SLC44A4, RAP1GAP, GNLY, FKBP5, COL18A1, DPT, NEXN, PTGIS, EPB41L2, EVC, PTHLH, HMGCS2, TESC, RNASE1, FOXF1, IGFBP7, MNDA, LDB2, EDNRA, SPINK1, KCNE4, TNFAIP2, NKD2, VIM, SPARCL1, PRSS23, IL2RA, AEBP1, CPE, DBN1, TSPAN4, TCF7L1, DCHS1, GADD45B, PODNL1, EGR2, DNAJA4, HIC1, EPYC, ANTXR2, OLFML2A, CGN, PRR16, TIMP3, SLC43A3, ANPEP, OAT, RASA3, SH2B3, GJB4, RERG, BHMT, ISG20, C1S, CYP2J2, CD52, LCP2, PSCA, PI3, FSTL3, ITGAL, GAS7, HAPLN3, PLAU, ATP8B2, SELP, HEG1, DPYSL3, NT5E, PTGDS, SERPINA3, IL10RA, APCDD1L, FAS, PLEKHO1, SLIT2, CES1, HS3ST3A1, POSTN, ELK3, FLNC, PCOLCE, CYBRD1, PRICKLE2, CSPG4, TMPRSS2, GZMB, LILRA5, SERPINE2, SERPINA1, TREM2, RAB15, SRPX, SOX18, GZMH, CDH2, ST3GAL6, ACTA2, GIMAP4, RFTN1, ECM1, RCSD1, LRRC32, SIRPA, ROR2, ATXN1, CAP2, MMP13, PKIG, HSPB6, KRT7, FILIP1, TUBB6, TMEM158, SLCO2A1, RAB3IL1, TRIM31, COL14A1, DPP4, HSD17B2, LCP1, OLFML3, ETS1, HSD17B6, HEPH, FMO1, FBN1, CSF1R, MYO1G, VEGFC, MT1M, PLEKHA4, TPM1, LAMC3, SMOC2, ACTG2, IL24, CLCA4, LYPD6, PDGFRB, STON1, RBMS3, FAM20A, ST3GAL5, TIMP1, BOC, IFIT2, ITGBL1, SYDE1, TNFRSF19, SPG7, LMCD1, TSC22D3, AP1M2, PLA2G4C, NRP2, BMP1, RCN3, IKZF1, BTK, PDLIM7, BCL2A1, FBLN2, GRK5, FEZ1, KRTCAP3, LAMB2, ALDH1A3, GALNT10, IGF1, SCNN1G, SELPLG, NR2F1, KRT6B, ACP5, CAPN5, SNCG, HCST, EPSTI1, EPN3, FCER1G, ZNF165, SLC39A14, MEF2C, DPYD, GRHL3, MAOB, INMT, HSPG2, HSPB7, ALDH2, MEOX2, CDH5, PLN, TFPI2, OSM, LIPA, CDH23, NCF1, SYTL1, PI16, DAB2, HLA-DRB1, LAT2, COL1A2, FLI1, BCAS1, EVI2B, TAGLN, EPDR1, SERPING1, COL8A2, BMP3, TRIM47, DOCK10, MYO1B, PDLIM4, DENND2D, CEBPB, MCAM, SETBP1, SEMA6A, PAPSS2, CALB2, TNFSF4, CMKLR1, PDCD1LG2, C1QTNF1, CSRP1, COL6A2, ATP10B, SULF1, WDR72, ITK, ST6GAL1, EVI2A, ZNF429, NADSYN1, TNFAIP6, FLNA, SFT2D3, SDC2, SPI1, KCNJ8, AP1G2, SLFN11, SLAMF8, CNTNAP1, WNT5B, CNGA1, CNTN1, LILRB2, IGSF6, PLS3, CRTAC1, HOXB5, IL6, DEGS1, ITGA5, COL4A2, ARMCX1, CORO1A, CBLC, VSIG2, PLXDC2, FAM3D, PTPRC, AP1S2, LMOD1, CAV2, PRF1, PROS1, ITGAX, SORCS2, FGL2, IL33, ELN, NCF2, ZFPM2, VWF, IL32, NINJ2, IFI30, PIK3AP1, FYN, CPA3, RUNX1T1, CST6, CPXM2, CRH, ELF5, LRIG1, GPR160, CDA, DSE, TLE2, SLC15A3, SRGN, HLA-DRA, KLF2, CD163, HLA-DOA, ZNF562, SFRP1, CNN3, RGS4, ACOXL, LRCH2, PAM, PID1, RGL1, SIGLEC10, COL5A3, PLA2G2F, FPR1, LY96, NDN, PLAGL1, COL1A1, HSD11B1, TMEM45B, TJP3, SPON1, ME1, P2RX1, F13A1, HAS2, ATP8B1, EFEMP2, SLC7A7, MPP1, CCL5, CXCL1, HLA-DQA1, ZYX, SPAG4, MFAP2, ALDH1A1, DNM1, PILRA, GPX2, TCF4, UBE2E2, PIGY, COL5A2, TPM2, SLCO2B1, PPP1R9A, NBL1, EVPL, GPX7, CLIC4, GPX3, CCL2, TCF21, SPARC, AFAP1L2, HMOX1, GLIPR1, GSN, EMP1, GBP1, KLF5, CCL21, CALD1, ARHGAP24, PHLDA1, NEDD4L, SYNPO2, MARCO, ENPP2, UCHL1, GPD1L, TFF1, NID2, KRT14, PI15, SCARA3, MYLK, PRELP, TXNRD1, VSNL1, CCDC3, COL5A1, MMP3, FNBP1, MFNG, PCP4, TCEAL7, HLA-DPB1, SYT17, OSR2, TFCP2L1, LY86, LILRB4, CD247, RHOC, AOC3, CACNA1H, NCKAP1L, TEK, GPC4, PALM, PSMB9, ZNF552, KATNAL1, ADA, CAPN13, DSG3, NUAK1, TPM4, CCR1, DOCK2, NFIX, CLDN5, HCK, MMP7, ITGB2, EEF1A2, TNNI2, PLSCR4, GZMK, PTMS, S100A7, MT2A, SOCS1, CYTL1, DIO2, CCL13, MRC2, DUSP1, PNCK, MSR1, MMP9, POF1B, MMP14, BASP1, ADAMTS14, PCSK5, MAP1A, PDE1A, CD82, SCNN1B, LNX1, EGR1, RRAD, BMP4, SULF2, GPR15LG, DACT1, ITM2A, FXYD6, YWHAH, FXYD3, PPP1R14A, CCDC102A, DCBLD2, HOXB6, RAB25, PTGS2, LEF1, SGCD, LAPTM5, TMC7, TMEM119, CTHRC1, EPB41L3, CAPN9, SLITRK6, CD4, FGF7, IGFBP5, ETV5, FLRT2, CCL11, COL10A1, RASEF, SPIRE2, LST1, MT1E, COX7A1, TUBA1A, FGFR3, KRT5, MMD, PPARG, MFAP5, ZBED2, SELE, KLF9, KCNMB1, ARL14, RAPGEFL1, FOXA1, CCL8, MXRA5, GCLC, COL7A1, CD209, PHLDB1, LOX, LGALS4, MT1G, EMP3, SH3KBP1, NOX4, BIN1, COL4A1, PLAT, F3, LIPG, LAMA2, CILP, LTBP4, DKK2, TM4SF1, KITLG, TBX3, CPVL, CLEC10A, APOD, CERK, CAPS, PLXNC1, RGS1, CD109, IL1R1, ENTPD1, VCAN, FILIP1L, CD74, CD84, ABI3BP, LAYN, COL8A1, S100A9, LRRC25, DKK3, TGFB2, HTRA3, C3AR1, ADAMTS1, MRGPRF, GPNMB, TGM2, SGCE, ZNF521, SFRP2, DCN, CRIP1, TRIM22, KCNH4, LUM, CTLA4, HBEGF, JAM3, SCNN1A, REEP6, LATS2, FZD2, PADI3, TDO2, BTBD16, CXCL5, CXCL9, TNC, PTPRR, ERN2, VASH1, SOD3, GBP5, VASN, MMP2, SYT11, GEM, OTOF, PLEKHA6, STOM, CAPNS2, CD69, HTRA1, ADAMDEC1, AQP3, CFH, KDELR3, IKZF2, B2M, LYZ, LAIR1, CA9, COPZ2, CST7, HCLS1, SPP1, ACTN1, MAFB, PDE4B, TSPAN2, ADAM19, TIMP2, CYP1B1, C1QC, PIK3CD, ADAM12, SOD2, ADAMTSL4, CLEC3B, TBC1D10C, TWIST1, ARHGAP15, MSMB, ADCY7, PDZRN3, GYPC, CRISPLD2, SPOCK1, IL7R, OVOL1, IGF2BP2, ACVRL1, CSDC2, TMEM154, CD79A, TGFB3, MYBPC1, COL16A1, MFGE8, RNF128, FABP6, SLC2A5, ANGPTL2, KRT20, OLFML1, OLR1, SLC2A3, HEYL, SFRP4

Column: Table1.xlsx-Supplementary_Table_S12-Expression_of_marker_genes_in_46_cell_clusters
Genes (20): VEGFA, CDH1, SPARC, RGS5, EPCAM, CLDN4, VIM, SDC1, KRT18, COL1A1, COL1A2, KRT19, CD96, S100A4, COL3A1, ITGB1, KRT8, FCER1G, STMN1, KRT7
